Paper: PMC11201156
Gene lists read by software from the paper's tables and supplementary files (Rummagene). Names were converted to human gene symbols, whatever the organism studied; row order is not kept.

Column: Table_5.XLSX-inflammatory_factors-Gene_name
Genes (146): AZU1, AIF1L, TRADD, TLR4, CEBPA, CSF1, APP, SPHK1, RASGRP1, EPHA2, ADORA2B, FNDC4, THBS1, PBXIP1, STAT5B, PARK7, HYAL2, IFNG, FXR1, AGR2, PLCG2, RELA, HMGB2, NFKB2, SETD6, ARG2, CCL17, TIRAP, FOSL2, TNFRSF1B, FN1, C5AR1, CCL19, IL17D, NR3C1, BCR, CCL4, CLU, CCR2, MAPK14, AGER, SHARPIN, LTA, CCL14, RIPK1, SETD4, BMP6, RBPJ, ZFP36, NFKB1, IL1A, TNFRSF1A, NOTCH2, FOXP3, F3, PDCD4, CEBPB, PPARA, PTPN6, EXT1, IL12B, CCN3, NFE2L2, ITGB1, APOD, PTN, MYD88, REL, TNFSF11, STAT3, HGF, APOA1, ELF4, IRF3, TYROBP, SLAMF1, ARNT, NFKBIA, SOCS3, NR1H3, JAK2, PPARD, CCL22, KIT, TLR2, CD14, AHR, HIF1A, RORA, F12, NFKBIZ, ADAM8, IL6, TAC1, RB1, MTOR, APPL1, CD47, IL10, TICAM1, SOCS5, TRAF3IP2, CLOCK, CYBA, TIMP1, TREX1, PTAFR, C3, IL1R1, GATA3, GHSR, PSEN1, ETS1, MAPKAPK2, SYK, NR4A1, NLRC3, CRHBP, CX3CR1, HYAL1, IL1R2, AIF1, STING1, CHI3L1, ACVR1, TNFAIP3, TLR3, NR1D1, IL2, F8, CDH5, CD40LG, ECM1, MIF, NKIRAS2, WNT5A, EIF2AK1, CARD9, STAP1, SMAD1, TGFB1, GPS2, PPARG, GPER1, NRROS, IL18
